Paper: PMC1131920
Source: Rummagene, which extracts columns of genes from supplementary tables. Genes are given as human symbols even where the study used another organism, and not in the table's order.

Column: 1476-4598-4-15-S2.xls-Feuil1-Unnamed_3
Caption: analysis as described in the methods section. With a threefold differential cutoff, we found **2**  Additional File 2SAM analysis from gene expression data of 20 cervical carcinomas. genes differentially expressed in FGFR3 mutated tumors (n = 3) compared to FGFR3 wildtype tumors (n = 17), identified by SAM analysis  Click here for file
Genes (570): OSGIN1 TIMP3 GREM1 GBP1 FCHO1 DYSF CD52 LIG4 FKBP15 EVI2B ASPH TMEM176B AIF1 CALML3 DEPP1 STAT2 CEP170 EIF3F TUBB ZBED2 PDPN CD69 C1S FOXD1 ODF2 AEBP1 CORO1A P2RY14 SLC27A2 TXNIP H2AC4 BNIP1 EDA CAMK1G SIRT4 IFI30 IBTK ADIRF STAT1 CACNB2 DOCK10 ADGRL3 CYP19A1 GLRX CD163 GJA10 MMP3 MAPK12 IL15RA RGS2 ELOVL6 ID2 IGL RBM3 CD7 HMGB3 SLC6A14 AQP8 SORCS3 PTPRM STAM2 FRMPD1 EXOG MXD3 FGF3 ISLR ADGRG6 DBP GPT CD209 PCDHGA11 SNX10 MEOX2 PCYT1B CXCL6 TFPI2 PTPRC ZMYM6 GLUL ABCB9 C4A CCL21 LRCH1 RRP12 NPY2R CDH5 DAZ4 ACADL C4BPA NKG7 SOCS3 PPP1R16B LIF KCNE5 CHN1 MYO7A CD247 BRF1 H3C10 MOCOS DAPK2 HLA-B TTLL4 ITGB3 FABP7 CSF1R PADI3 ASPN CPSF1 KRT7 JAG2 TNXB NR1D1 CYP26B1 CLDN3 PRDM9 TLR1 SLC26A3 MRC2 ST18 PDE4B CPEB1 CH25H PLA2G2A CYFIP2 GRM8 SGCD FUT9 CCL18 ZNF124 RHOF APOC1 IL1R2 PPFIA4 NPAT LST1 FGFR1 PLXNB3 SV2A RGS1 COL15A1 SLC15A2 APC CHRND TMEM176A IGFBP2 PCDHGA3 GM2A GNAO1 NMNAT2 AR CYBB EFEMP1 EHMT2 ARHGDIB ASRGL1 HLA-DMA KLRC1 SLC4A3 RHAG KYNU RND1 NGFR FADS2 PRKCB DMBT1 TGFB2 ITGA1 MED8 TBC1D13 CLSPN C1R S100A7 PTH2R GRIK4 GLIPR1 ITGAM TIMM17A KLRD1 AMDHD2 LCP2 PI3 SYNE1 FXYD6 CPA3 MYLK PITX2 IL6 LILRB3 BTK COL3A1 MSTN NHLH2 LARP4B SLC6A11 CELSR1 TLK1 FCGR2B IFNW1 AFDN MYF6 FOXN1 MYH7 PNPLA3 B4GALT6 AK2 RRAGD SLC2A14 TRPV6 FBLN5 NMU CTSW UBD SCN1B CD74 TRAF3IP3 SLC6A15 PLAAT4 CYLD CCL2 FBXO17 HLA-DRA TSHR TPSB2 CXCL13 SLC13A1 TAP1 AZGP1 RNASET2 ZIC1 DLX6 SMARCA4 ITGAX CALML5 MAGEC1 CSRP2 IL18R1 CRLF1 IGF1 ICAM3 ABCB1 PRSS23 ABCB11 ITGB5 EMP3 PTPRN2 INSL3 RNF6 MAP3K1 ITGAL NCF1 ZCCHC14 HTR2C MFSD12 HR BHLHE41 DDO GZMB TRIM2 ADCY10 ZNF287 PYY FYB1 CCL5 CD14 LILRB2 TRA SYT1 GPER1 HLA-DRB3 ADAMTS5 CDKN1C NDUFA7 PDLIM3 IL33 ODAM HTR7 SPARC SERPINB9 CDK5 IFI44L DDX43 LUM ELN TMC5 CSF3 RAPGEF3 ANKRD6 EPRS1 CRIM1 TFAP2B MRPL41 SLC7A8 HGF GUCA2B LIMK1 TFF3 GOSR2 HPGD HABP4 PIN1 CAMK2A SLC19A1 PTGIS MUC7 IL7R EMC1 BUB1 CLC PMP22 ZNF235 CYP3A5 HK2 CACNA2D3 EGFR RARRES2 HLA-C NEFH MAGEB1 ADAM8 RUNX1 ALDH1L1 SERPING1 ADGRE2 CFB APOC2 C1QA NRCAM CD53 PDLIM4 GYS2 DFFB FMO1 FYN PDE2A NAV3 HEMK2 KIF17 ADGRB3 GAS1 SOD2 GABPB2 GNLY SAP30 DIO2 MSC PALM2AKAP2 ISG20 CTDSPL FRZB GZMA ZEB1 MAN1A1 PTPN12 PLCL2 FEZF2 CDC42EP2 C12orf57 ADA2 LYZ CXCL12 TAF13 CUL3 FKBP5 AVP CDYL COL9A3 IDO1 PTGDS NNMT CALD1 LAG3 ICAM1 ENPP2 CTNND2 CDH11 BCHE MEF2C ELMO1 SLC6A3 LMAN1 MDM2 CXCL2 FKBP1A PDGFRA TRIM31 DRD4 RIGI TRDN GTF2F1 ARHGAP15 NFKB2 CLIC4 IBSP WFDC1 GLDC SLC2A3 PSMD5 APOE RTP4 CPM ABCF2 FCGR3A RRP7A CAMK2B GGT1 ZNF215 AOAH EPHA7 TCF4 SLC6A8 ZXDA RARG IL21R SOCS1 FCGR2A PTGS1 TNFRSF4 TRO SORBS1 ACACA MAGEA1 RGS4 HLA-DMB SEMA3E CREB3L1 CXCL9 CD27 HLA-G AKAP6 THBS1 TGM2 CHST12 CXCL8 TRHDE COL5A2 HLA-DQB1 P2RX5 PLK2 MAGEH1 CXCL5 RPS20 CACNA1G CSRNP3 PTP4A1 SAMSN1 MEP1A SLA DLC1 SNAP23 ARHGAP25 LTB GNA14 C8A HILPDA RARRES1 RASGRF1 UPB1 SS18 BCAN C1QB GK PPP2R5C ALOX15B NDRG4 OGDHL ATP2A3 ACAP1 SLIT2 SLC9D1 BTN3A3 MLXIP BCAM EIF1AY PCNA CCL13 WNT6 POU2AF1 LMO4 ZNF257 MMP11 MUC5B SLC22A3 CCN2 CRHR2 SLC39A2 COL1A2 COL10A1 MS4A4A ISG15 RGS9 CLIC2 OTOF KCNJ12 PTPN22 NRN1 SLC35F5 FOXO3 CCN4 ATP11A RNF32 MARCO COL6A1 CFD CXCR4 HOXD12 FGFR3 APBA2 MMP12 GAS7 LAMA2 CD300A PFKFB2 ELL2 CACNA1S PAWR P2RY2 MSRB1 H2AX SERPINF1 BIN1 TP53AIP1 ADAM12 IFIT1 BIN2 HLA-DQA1 FMO3 DUSP4 CD180 PGGT1B PECAM1 TRIO ZSWIM8 HLF TRD CHRNA4 EPB41L3 ST8SIA5 LCP1 F13A1 GGTLC1 WARS1 CDH15 PLXNC1 CLIC5 LRRN2 CLCN7 XCR1 SPDEF PAX8 VCAM1 RNASE6 HNMT HLA-DPA1 PHOX2A FGF18 POU6F2 PCDH9 SULF1 VCAN SLCO2B1 NECTIN1 ZFP36L1 COL19A1 GPM6B SGCG EFCAB11 HRH1 LAT2 RNF128

Column: 1476-4598-4-15.nxml--Gene_Symbol
Caption: from Affymetrix oligonucleotide microarray hybridization of invasive cervical carcinomas [15]. As all tumors with FGFR**3**  Genes with higher expression in FGFR3 mutated cervical carcinomas compared to wildtype FGFR3 cervical carcinomasABCB9ACACAANKRD6APINAVPC8ACACNA2D3CACNB2CALML3CAMK1GCAMK2BCCL13CPEB1DBPDDOED1FBXO26FGFR3FTHFDGNAO1GRIK4GUCA2BHIG2KCNE1LLPHN3MDM2MEP1AMYF6NEFHNHLH2NR1D1NRN1OGDHLPOU6F2PPFIA4PVRL1RAPGEF3RHAGRNF6SLC4A3SLC6A15SLC6A8SLC7A8SMARCA4ST18TFAP2BTRIM2UPB1ZNF257ZNF287ZXDA
Genes (51): ANKRD6 SMARCA4 MEP1A NHLH2 FGFR3 SLC6A8 DBP ADGRL3 CALML3 NR1D1 CACNA2D3 DDO MDM2 ST18 ACACA TRIM2 CAMK1G RAPGEF3 SLC6A15 NECTIN1 PPFIA4 OGDHL GUCA2B NEFH ZXDA SLC7A8 ODAM NRN1 UPB1 C8A CCL13 SLC4A3 CACNB2 KCNE5 GRIK4 TFAP2B ZNF257 GNAO1 CAMK2B POU6F2 AVP MYF6 ZNF287 ABCB9 FBXO17 CPEB1 RHAG EDA HILPDA ALDH1L1 RNF6
